Paper: PMC9464987
Source: Rummagene, which extracts columns of genes from supplementary tables. Genes are given as human symbols even where the study used another organism, and not in the table's order.

Column: Table_1.XLS-Table_S2-Unnamed_1
Caption: Click here for additional data file
Genes (19): ESR1, HMGCS1, HSD17B1, MPEG1, SCARB1, PFKL, ESR2, PGD, FOSB, PLEKHA8, RGS5, FDPS, CYP11A1, RBKS, CYP19A1, VEGFA, FBP1, H6PD, CYP51A1
